Source: Rummagene, which extracts columns of genes from supplementary tables. Genes are given as human symbols even where the study used another organism, and not in the table's order.

Genes (35): ANO1, APIP, AQP3, AQP4, AQP5, ASCL3, ATP12A, ATP1A1, ATP6V0D2, ATP6V1C2, CAMP, CEP72, CFTR, DEFB1, DEFB4A, EHF, FOXI1, LTF, LYZ, MUC1, MUC13, MUC15, MUC2, MUC20, MUC4, MUC5B, SCNN1A, SCNN1B, SCNN1G, SLC16A7, SLC4A4, SLC6A14, SLC9A3, SLPI, TGFB1
Column: 41467_2025_60441_MOESM1_ESM.pdf-2-Unnamed_3

Genes (11): BATF, IKZF4, MAFF, NFE2, NFIC, TEAD1, TEAD4, TFCP2L1, TP53, TP63, TP73
Column: 41467_2025_60441_MOESM1_ESM.pdf-8-ATF4

Genes (6): IL13, IL13RA1, IL17RA, IL17RC, IL4R, IL5RA
Column: 41467_2025_60441_MOESM1_ESM.pdf-10-IL17RA

Genes (39): ANXA1, APLP2, ASCL1, ASCL3, ATP6V1G3, BMX, BTF3, CALCA, CD9, CHGA, CLCNKA, CLCNKB, CPB1, CPE, EEF1B2, EIF3E, GNG13, GOLM1, GRP, HCK, IGFBP2, IGFBP5, IRAG2, MDK, MS4A8, PABPC1, PBXIP1, PCSK1N, PRR4, RACK1, RARRES2, RGS13, SCG5, SCNN1B, SH2D6, SOX4, SST, STAP1, STMN1
Column: 41467_2025_60441_MOESM4_ESM.xlsx-Rare_epithelial_cell_markers-Unnamed_1

Genes (91): ACSL4, ADH1C, AK4, ALKAL1, ALOX5, ALOX5AP, ANXA1, ANXA4, AQP5, ASRGL1, ATP2A3, AVIL, AZGP1, BMX, CMYA5, COXFA4L3, CPB1, CRIP1, CRYM, CST3, CXADR, CYB5A, DKK3, EHF, ELF3, EPB41L1, EXOSC4, FURIN, FXYD6, FYB1, GFI1B, GLRX, GNAI2, GNG13, GRK5, GSTP1, HCK, HIP1R, HTR3C, HTR3E, IL13RA1, IL17RB, IL37, IRAG2, ITPRID1, KRT18, MCUB, NCMAP, OGDHL, PAPSS2, PBXIP1, PHF20L1, PHKB, PIK3CG, PLCB2, PLEKHB1, PLPP2, POU2AF2, POU2F3, PPDPF, PPP1R1B, PSTPIP2, PTGS1, PTPN18, RGS13, RPL8, S100A14, SCGB2A1, SELENOM, SEMA5A, SH2D6, SH2D7, SKAP2, SLC25A13, SNRNP27, SOX9, SPIB, SPTLC2, SRI, SUCNR1, TNFSF10, TPD52L1, TPM1, TPM2, TRAK1, TRPM5, TUBA1A, UBC, UTRN, VAV1, WFDC2
Column: 41467_2025_60441_MOESM9_ESM.xlsx-DEG_GSEA_analysis_in_vivo-Supplementary_Table_7_DEG_GSEA_analysis_from_in_vivo_data

Genes (255): ACSL1, ADCY5, ADGRF1, ADGRF5, AHNAK, AKR1B1, AMACR, ANK2, ANKRD12, ANKRD9, APLP2, AQP3, ARHGAP18, ARL4A, ARL6IP5, ASCL3, ATP1A1, ATP1B1, ATP2A2, ATP5F1B, ATP5F1C, ATP5MC1, ATP5MC3, ATP6AP2, ATP6V0A4, ATP6V0B, ATP6V0C, ATP6V0D2, ATP6V1A, ATP6V1B1, ATP6V1C2, ATP6V1D, ATP6V1F, ATP6V1G3, AUTS2, BCL2, BHLHE40, BRWD1, BSND, C11orf16, C12orf75, C1orf115, C9orf78, CAMTA1, CAST, CBR1, CD24, CD59, CD9, CDA, CEL, CENPC, CENPW, CFTR, CHCHD10, CLCNKA, CLCNKB, CLNK, CLTC, COX5B, COX7B, COXFA4, CTSS, CYB5R3, DBI, DGKI, DHRS7, DMRT2, DPY19L2, DSP, DST, DSTN, EGFR, EPCAM, ERLEC1, ERP29, ESRRG, ETS2, FAM114A1, FAM131C, FAM24B, FAM43A, FOXI1, FOXI2, FOXP1, GABARAPL1, GABRB2, GAS6, GNAS, GNG11, GNG5, GOLGB1, GOLM1, GPI, GPRC5B, H1-0, H2AJ, HADHA, HERPUD1, HES6, HIGD2A, HIPK2, HMGB3, HSD11B2, HSPB1, ID3, IDH2, IFNGR1, IGF1, IGFBP5, IL6ST, IMPA2, INPPL1, INSIG1, IQGAP2, ITIH5, ITPR2, ITPRID2, KCNMA1, KLHL23, KRT19, KRT7, LAMA4, LAMB2, LDHB, LGALS3, LIMA1, LRATD1, LTBP2, MAL, MAN2A1, MAP1LC3B, MET, MFSD6L, MGLL, MGST1, MIF, MIMS2, MPC1, MRPL34, MT-ATP6, MT-CO1, MT-CO2, MT-CO3, MT-ND1, MT-ND2, MT-ND3, MT-ND4, MT-ND5, MT1X, MUC1, NARF, NCALD, NCOA7, NDUFB2, NDUFB6, NDUFB9, NDUFS2, NEDD4L, NFE2L2, NFIC, NICOL1, NPC2, NPM1, PACRG, PDE1C, PERP, PFN2, PGD, PHB1, PHLDA1, PIM3, PKM, PLAAT4, PLCB4, PLEKHB2, PLK2, PNPLA8, POSTN, PPIA, PPP1R12B, PRDX2, PRRC2B, PSD3, PSMA7, PTGER3, PTTG1IP, QPCT, RALA, RARRES2, RBP1, RCAN2, RERG, RHEB, RNF152, RPL12, RRAGD, RRBP1, RXYLT1, SAT1, SC5D, SCD, SCG2, SCIN, SCNN1A, SCNN1B, SCNN1G, SCUBE2, SEC11C, SEL1L, SELENBP1, SEMA3C, SERF2, SET, SH2D4A, SIRT2, SLC12A2, SLC14A1, SLC25A5, SLC25A6, SLC35F3, SLC38A1, SLC43A2, SMPDL3A, SOX4, SQSTM1, SRM, ST14, STAP1, SYNE2, TAGLN2, TBC1D1, TBC1D4, TFCP2L1, THBS1, TIMP3, TM9SF2, TMEM171, TMEM61, TMPRSS11E, TMPRSS13, TMSB4X, TNFAIP3, TP53I11, TPD52, TRIM8, TUSC3, TXN, TXNDC17, VDAC1, WDR1, WLS, XBP1, XRCC5, ZFP36L2
Column: 41467_2025_60441_MOESM9_ESM.xlsx-DEG_GSEA_analysis_in_vivo-Unnamed_14

Genes (5): BSND, FOXI1, GAPDH, KIT, POU2F3
Column: 41467_2025_60441_MOESM12_ESM.xlsx-S9_-_Antibody_Information-Supplementary_Table_10_q-RT-PCR_Primers

Paper: PMC12137820
